Paper: PMC8663798
Gene lists read by software from the paper's tables and supplementary files (Rummagene). Names were converted to human gene symbols, whatever the organism studied; row order is not kept.

Column: v1.xml-Table_1-Gene_name
Genes (11): ALDOC, VGF, ANXA2, APLP1, NELL2, YWHAG, SPARCL1, ENO3, NRCAM, C5, DKK3
